Gene lists read by software from the paper's tables and supplementary files (Rummagene). Names were converted to human gene symbols, whatever the organism studied; row order is not kept.

Genes (967): A1CF, AAK1, ABAT, ABCA1, ABCC9, ABI2, ACACA, ACE2, ACTR1A, ACTR3, ACVR1C, ACVR2A, ACVR2B, ADAM12, ADAMTS3, ADCY2, ADCY9, ADCYAP1, ADD3, ADIPOR2, AEBP2, AFF1, AFF3, AFF4, AGFG1, AGPS, AHCYL1, AHNAK, AKAP11, AKT2, ALCAM, AMBRA1, AMFR, ANK3, ANKH, ANLN, ANO6, ANXA7, AP1S2, APAF1, APC, APLP2, APOO, APPL1, ARGLU1, ARHGAP19, ARHGAP20, ARHGAP23, ARHGAP26, ARHGDIA, ARHGEF1, ARHGEF17, ARHGEF3, ARHGEF7, ARID4B, ARIH1, ARIH2, ARL2BP, ARL3, ARRDC3, ASF1A, ASH1L, ASPH, ATF7, ATL2, ATMIN, ATP11B, ATP11C, ATP2A2, ATP6V0A2, ATP6V1C2, ATP8A1, ATXN1, ATXN1L, AUTS2, B3GALNT1, B3GNT5, BACH1, BACH2, BAG4, BAG5, BAG6, BAP1, BASP1, BAZ2B, BCAT1, BCL11A, BCL11B, BCL2, BDP1, BHLHE41, BICD2, BLCAP, BMI1, BNC2, BPNT2, BRWD3, C6orf62, CAB39, CACHD1, CACNA1C, CACNB2, CACUL1, CADM1, CALHM1, CALU, CAP2, CASK, CASKIN1, CASR, CASZ1, CBL, CBX4, CBX5, CCNA2, CCNE2, CCNT2, CCNYL1, CDC14B, CDC27, CDC42EP3, CDC73, CDH11, CDH6, CDK12, CDK16, CDK17, CDK19, CDK2, CDK5R1, CDKN1B, CDON, CDV3, CDYL, CECR2, CELF2, CELF6, CEP41, CERS6, CERT1, CGGBP1, CHD1, CHD2, CHMP5, CHN2, CHRDL1, CHST2, CHSY1, CHURC1-FNTB, CILK1, CITED2, CLASP1, CLASP2, CLIC4, CLIP1, CLOCK, CNEP1R1, CNKSR3, CNN3, CNOT4, CNOT6L, CNST, CNTFR, CNTN4, COG5, COL4A3, COMMD3-BMI1, COPS2, COPS8, CORO1C, CREB1, CREB5, CREBBP, CREBL2, CRHBP, CRKL, CRTAP, CSNK1G3, CSRNP3, CTBP2, CTNND2, CUL5, CUX1, CYP1B1, CYP26B1, CYTH1, CYTH3, DACH1, DACT1, DCAF5, DCAF7, DCBLD2, DCC, DCDC2, DCP2, DCUN1D4, DCX, DDIT4, DDIT4L, DDX1, DDX3X, DEK, DGKA, DHX9, DIXDC1, DLC1, DLGAP2, DNAJB12, DNAJB5, DNAJB9, DNAJC18, DNAJC3, DNAJC5, DNMT3A, DNMT3B, DOCK4, DOT1L, DTNA, DUSP1, DUSP7, DZIP1, E2F3, EDEM3, EFNA1, EFNB2, EGLN1, EGR3, EIF2B5, EIF2S1, EIF5B, ELAVL2, ELAVL4, ELF2, ELK1, ELK4, ELL, ELL2, ELMOD1, ELOC, EMP1, ENTPD1, EP300, EPS15, EPS8, ERBB4, ERC1, ERG, ERI1, ERLIN1, ERRFI1, ESRP1, ESRRA, ESRRG, ETF1, ETS1, ETS2, ETV5, EVI5, EXOC5, FARP1, FAT3, FBXO22, FBXO45, FBXW11, FBXW2, FBXW7, FEZ2, FGD1, FGD4, FGF12, FGF18, FHL1, FHOD1, FIGN, FKBP1A, FLI1, FLVCR1, FN1, FNTB, FOXF1, FOXF2, FOXG1, FOXJ3, FOXK1, FOXN2, FOXN3, FOXP1, FREM1, FREM2, FRK, FRMPD4, FRS2, FSCN1, FSTL1, FUBP1, FUBP3, FXR1, FYN, FZD4, G2E3, G6PC1, GAB1, GABBR2, GABPA, GAL3ST1, GALNT2, GAN, GATA2, GATA4, GATA6, GATAD2B, GCOM1, GDF6, GDI2, GEM, GFI1, GGNBP2, GIGYF1, GIT2, GJC1, GK5, GLG1, GLI3, GLIS2, GLRX, GM2A, GNAI3, GNPDA1, GOLGA1, GOSR2, GPATCH8, GPR12, GPR146, GPR173, GREM2, GRIP1, GTF2E1, GTPBP10, GUCY1A1, GXYLT1, HCCS, HCFC2, HCN1, HDAC4, HEG1, HIC2, HIPK1, HIPK2, HLF, HMBOX1, HMG20A, HMGB3, HNF1B, HNRNPD, HNRNPH2, HNRNPU, HOOK1, HOXA5, HPS5, HS2ST1, HSF5, HSPA9, HYOU1, IDE, IFNAR1, IGF2R, IKBKB, IKZF2, IMMP2L, INO80D, INPP4A, INTS6, INTS8, IP6K1, IPMK, IPO5, IPO8, IRS1, IRS2, ITGAV, ITSN2, JAG2, JAZF1, JKAMP, JMJD1C, JMY, JUN, KANK1, KBTBD6, KCNQ3, KCNQ4, KCTD12, KCTD15, KDM3B, KDM4A, KDM7A, KDR, KIF13A, KIF3A, KLF12, KLF13, KLF3, KLF4, KLF9, KMT2C, KMT2E, KRAS, LAMC1, LATS2, LBR, LCA5, LCOR, LCORL, LEMD3, LFNG, LIMK1, LIN7B, LMAN1, LMO4, LMO7, LOX, LPAR1, LPIN1, LPIN2, LRP1, LRP1B, LRP4, LRRC8A, LTN1, LUC7L3, LY75, LYPLA1, LYPLA2, LYSMD3, MAF, MAFA, MAFG, MAP2, MAP3K1, MAP3K13, MAP3K5, MAP4K3, MAP4K4, MAPK7, MAPK9, MAPRE1, MAPRE2, MARCKS, MARF1, MASP1, MBNL3, MBOAT2, MBTPS2, MCC, MCFD2, MED1, MED13, MEF2D, MEST, MEX3B, MGA, MGAT2, MGAT3, MIB1, MIEF1, MIER3, MKLN1, MLEC, MMD, MMP16, MMP24, MMS22L, MN1, MOB4, MOCS1, MON2, MRPS25, MRTFB, MSL2, MSN, MTR, MTSS2, MXD3, MXD4, MYB, MYCN, MYEF2, MYLK, MYO5A, MYRIP, MYSM1, MYT1, NAALADL2, NAB1, NACC2, NANOS1, NAP1L1, NAP1L5, NAPB, NBR1, NCAM1, NCAN, NCOA2, NCOA3, NCOA7, NCOR2, NCS1, NDFIP2, NDN, NDST1, NECTIN1, NECTIN4, NEDD1, NEDD4L, NEGR1, NEK9, NEO1, NF1, NFASC, NFIA, NFIB, NFYA, NGEF, NIN, NKD1, NKX3-2, NLGN4X, NME1, NOG, NOTCH1, NOVA1, NPC1, NPTX1, NR2C2, NR3C1, NR5A2, NRBF2, NRBP1, NREP, NRG1, NRIP1, NRIP3, NRP2, NTF3, NTRK2, NUDT4, NUMB, NUP153, OCLN, OGT, ONECUT2, ORMDL3, OSBPL11, OSMR, OSR1, OSTM1, OTUD7B, OXR1, PAG1, PAIP2, PAK5, PAK6, PALM2AKAP2, PALS1, PAM, PAN3, PAPOLG, PAQR5, PARD3B, PARD6B, PAX3, PBX3, PCDH19, PCDH8, PCDH9, PCMTD1, PCNP, PCSK2, PDE5A, PDE7B, PDPK1, PDS5B, PDXP, PEAK1, PEDS1-UBE2V1, PELI2, PFDN4, PFN2, PGM2L1, PHC3, PHF13, PHF21A, PHF6, PHTF2, PI4KB, PIKFYVE, PIM2, PIN1, PIP4K2A, PIP4K2B, PISD, PITPNM3, PKD1, PKIA, PKP1, PLAGL2, PLCG1, PLCL1, PLEKHM3, PLK2, PLPP3, PLPPR1, PLPPR4, PLXNA2, PLXNA4, PMAIP1, PMPCB, POGK, POLK, POU6F1, PPFIA1, PPM1B, PPM1E, PPM1F, PPP1CB, PPP1CC, PPP1R10, PPP1R12B, PPP1R9A, PPP1R9B, PPP2CA, PPP2R2C, PPP2R5C, PPP2R5E, PPP4R2, PPP6R3, PRDM1, PRDM10, PRDM16, PRDX2, PRKAB1, PRKAB2, PRKACB, PRKAR1A, PRKAR2B, PRKCA, PRTG, PSIP1, PSPH, PTBP1, PTCH1, PTEN, PTGER2, PTP4A1, PTPN11, PTPN12, PTPN13, PTPN14, PTPN21, PTPRT, PUM2, QKI, RAB11FIP2, RAB18, RAB1B, RAB21, RAB23, RAB33B, RAB37, RAB3B, RAB5A, RAB7A, RAB8B, RABEP1, RAC1, RALGPS2, RANBP10, RANBP9, RAP1B, RAP2C, RAPGEF1, RAPGEF2, RASSF8, RBBP4, RBFOX2, RBFOX3, RBSN, RBX1, RDH10, RECK, REEP1, RELN, REV1, RFX1, RFX7, RGL1, RHOA, RHOT1, RIMKLB, RIMS2, RIMS3, RIPK2, RLIM, RMI1, RND3, RNF2, RNF5, RNMT, ROBO2, ROCK2, RORA, RPL36A-HNRNPH2, RPS6KA2, RPS6KA3, RPS6KB1, RTF1, RUNX1, RUNX1T1, RYBP, SAMD8, SAR1B, SBF1, SBSPON, SCAF11, SCAMP1, SCARA3, SCD, SCHIP1, SCN3B, SCN5A, SCN9A, SCRT2, SDC2, SDK2, SEC23A, SEC24A, SEC61A2, SEMA3F, SEMA6D, SENP5, SERF2, SERINC1, SERPINI1, SESN1, SETD7, SGCE, SGIP1, SH3GL1, SH3PXD2A, SHC1, SHROOM1, SIK2, SIKE1, SIN3A, SIX1, SIX3, SLC12A5, SLC14A1, SLC16A2, SLC17A6, SLC1A1, SLC1A2, SLC22A15, SLC23A2, SLC24A4, SLC30A5, SLC31A1, SLC35A2, SLC35F4, SLC38A2, SLC38A4, SLC39A14, SLC44A5, SLC4A4, SLC4A7, SLC5A3, SLC6A1, SLC6A17, SLC6A6, SLITRK1, SLK, SLTM, SMAD2, SMAD5, SMARCAD1, SMARCD1, SMC1A, SMG8, SMURF1, SMURF2, SNAP25, SNAP91, SNAPC1, SNX13, SNX16, SNX30, SOCS6, SORT1, SOS1, SOX1, SOX2, SOX5, SOX6, SP1, SPAG9, SPAST, SPPL2B, SPRED1, SPRYD4, SPTSSA, SRCAP, SRF, SRGAP1, SRP72, SRRM4, SRSF1, SRSF2, SSH2, SSR1, SSR3, ST3GAL2, ST6GAL2, ST6GALNAC5, STARD13, STIMATE, STRN, STRN3, STX16, STX1A, STYX, SULF1, SURF4, SUZ12, SYDE1, SYNCRIP, SYNJ1, SYNJ2BP, SYS1, SYT1, SYVN1, TADA1, TADA2B, TAF12, TAF4, TAOK1, TAOK3, TARDBP, TBK1, TBL1XR1, TBP, TBX5, TCERG1, TCF4, TEAD1, TEC, TENM1, TENT4B, TFAP2A, TFEC, THAP1, THRB, TIMP2, TJP1, TLL2, TLN1, TLN2, TMED5, TMEM245, TMEM33, TMOD2, TNFRSF11B, TNPO1, TOB1, TP53INP1, TP73, TPCN1, TRA2B, TRAPPC10, TRAPPC8, TRIL, TRIM33, TRIO, TRMT9B, TRPS1, TSC22D1, TSC22D2, TTC5, TUBB, TUBB3, TXLNG, UBA6, UBE2B, UBE2D1, UBE2I, UBE2R2, UBE2V1, UBE2W, UBQLN1, UGCG, ULK2, USH1G, USH2A, USP14, USP25, USP27X, USP31, USP46, USP47, USP6NL, VAPA, VASH1, VASH2, VCAN, VEGFA, VEZF1, VLDLR, VTI1A, WAPL, WASF1, WASF3, WDFY3, WDR45B, WDR82, WIPF1, WNK3, WNT1, XIAP, YME1L1, YOD1, YWHAB, YWHAG, YWHAQ, YY1, ZBTB38, ZBTB46, ZBTB5, ZBTB8A, ZC3H6, ZCCHC14, ZDHHC17, ZDHHC18, ZEB1, ZEB2, ZFAND5, ZFAND6, ZFHX4, ZFPM2, ZIC3, ZMAT3, ZMYM4, ZNF148, ZNF217, ZNF236, ZNF280C, ZNF292, ZNF362, ZNF395, ZNF423, ZNF516, ZNF532, ZNF566, ZNF652, ZNF655, ZNF662, ZNF697, ZNF711, ZNHIT3
Column: bjc2013655x13.xls-UpGene2GO-Gene_Symbol
Caption: Click here for additional data file

Genes (1718): AAK1, ABCA1, ABCC1, ABCD2, ABCG4, ABHD2, ABHD5, ABR, ABTB2, ACACA, ACADSB, ACE, ACIN1, ACKR3, ACSL4, ACTA1, ACTC1, ACTN4, ACVR1B, ACVR1C, ACVR2A, ACVR2B, ADAM12, ADAM17, ADAMTS1, ADAMTS5, ADAMTS6, ADCY1, ADCY9, ADD3, ADGRB3, ADGRD1, ADGRF5, ADGRL2, ADGRL3, AFF2, AFF3, AFF4, AFTPH, AGAP1, AGO1, AGO2, AGPAT4, AHCYL2, AHR, AKAP1, AKAP11, AKAP13, AKAP3, AKAP5, AKAP6, AKIRIN2, ALCAM, ALG10B, ALG9, ALS2, ALX4, AMD1, AMMECR1, ANK2, ANK3, ANKRD13C, ANKRD17, ANO1, AP1G1, AP1S3, AP2A2, AP3B1, APAF1, APBA2, APBB1, APBB3, APLN, APLNR, APLP2, APPBP2, APPL1, AQP11, AR, ARAF, ARAP2, ARF5, ARFGEF1, ARFGEF2, ARHGAP12, ARHGAP17, ARHGAP19, ARHGAP20, ARHGAP24, ARHGAP29, ARHGAP35, ARHGAP44, ARHGAP5, ARHGEF10, ARHGEF11, ARHGEF12, ARHGEF40, ARHGEF5, ARHGEF6, ARID1A, ARID1B, ARID2, ARID4B, ARIH2, ARL4A, ARL4C, ARPP19, ARRB2, ARRDC3, ASB4, ASCL1, ASRGL1, ASXL2, ATG14, ATG16L1, ATG4B, ATG4D, ATG7, ATL2, ATL3, ATP13A3, ATP1A1, ATP1B1, ATP2A2, ATP2B2, ATP2B4, ATP6V1B2, ATP6V1C2, ATP7A, ATRN, ATRX, ATXN1, ATXN3, ATXN7L3, B3GALNT1, B3GALNT2, B3GNT9, BACE1, BACH1, BACH2, BAG1, BAHD1, BAMBI, BAZ2A, BBX, BCAM, BCAT1, BCL11A, BCL11B, BCL2, BCL2L11, BCL9, BCO2, BCORL1, BCR, BDNF, BECN1, BET1, BHLHE40, BHLHE41, BLCAP, BLOC1S5, BMP2, BMP3, BMPR2, BNC2, BNIP2, BNIP3, BOLL, BPTF, BRCA1, BRD1, BRPF3, BRWD1, BRWD3, BSN, BTAF1, BTBD1, BTBD9, BTG1, BTG2, BTG3, C1GALT1, C8orf44-SGK3, CABLES2, CACNA1B, CACNB2, CACNG2, CACNG7, CACUL1, CADM3, CALM1, CALM2, CALU, CAMK2A, CAMTA1, CAPN10, CAPN7, CAPRIN1, CAPZB, CASK, CAST, CAV1, CAV2, CBL, CBLL1, CBX3, CBX5, CCAR2, CCDC6, CCDC88C, CCNA2, CCND1, CCNG2, CCNL2, CCNT2, CCT6A, CD200, CD274, CD276, CD2AP, CD69, CDC14A, CDC25A, CDC34, CDC37L1, CDC42EP3, CDC73, CDCA7L, CDH2, CDH24, CDK17, CDK19, CDK4, CDK5, CDK6, CDK7, CDKAL1, CDKN1A, CDKN1B, CDKN1C, CDON, CDS1, CDYL, CECR2, CELF1, CELF2, CELF5, CELSR1, CELSR3, CEP55, CERS2, CHD1, CHD9, CHL1, CHM, CHMP3, CHRM2, CHRNA5, CHST11, CIC, CILK1, CISD1, CIT, CLASP2, CLCN5, CLCN6, CLDN10, CLDN11, CLIP1, CLIP3, CLSPN, CLTC, CLYBL, CMPK1, CMTM6, CMTR1, CNEP1R1, CNKSR2, CNNM4, CNOT2, CNOT6L, CNP, CNTNAP2, COG3, COL4A4, COL5A3, COL6A6, COLQ, COPS7B, COX7A2L, CPEB1, CPEB2, CPSF6, CREB1, CREB5, CRK, CRKL, CRLS1, CRPPA, CRTC1, CRY2, CSDC2, CSGALNACT1, CSGALNACT2, CSNK1D, CSNK1G1, CSPG5, CSRNP2, CSRNP3, CTBP1, CTDSPL, CTSA, CUL2, CUL4A, CUL4B, CUX1, CWC22, CWF19L1, CXADR, CXCL14, CXCR5, CYB561D1, CYB5R4, CYLC2, CYP26B1, CYP2U1, CYP4V2, CYTH3, DAB2IP, DCAF12, DCAF13, DCAF5, DCAF8, DCBLD2, DCC, DCHS1, DCUN1D3, DDHD1, DDIAS, DDIT4, DDX19B, DDX3X, DDX5, DEDD, DEK, DELE1, DENND1A, DENND2B, DERL2, DGKE, DGKG, DHX35, DIAPH1, DIAPH2, DICER1, DIDO1, DIO2, DKK2, DLC1, DLG2, DLG5, DLGAP1, DLX3, DMD, DNAJA2, DNAJB1, DNAJC16, DNAJC21, DNAJC25, DNAJC3, DNAJC7, DNM1, DNMT1, DOCK9, DPP8, DPYSL2, DPYSL3, DRAM1, DRD1, DRP2, DTD1, DTNA, DTX4, DUSP2, DUSP9, DYNC1LI2, DYNLL2, DYNLT1, DYRK1A, E2F3, E2F5, E2F6, E2F7, ECE1, ECT2L, EDNRB, EEF2K, EFNA5, EGLN3, EGR2, EGR3, EHD4, EIF1AX, EIF2S3, EIF4E3, EIF5A2, EIF5B, ELAVL2, ELAVL4, ELFN2, ELK3, ELK4, ELL, ELOA, ELOC, ELP5, EMC4, EMX2, EN2, ENPP5, ENTPD1, EP300, EPAS1, EPB41L1, EPDR1, EPG5, EPHA3, EPHA4, EPHA5, EPHA7, EPHB4, EPN2, EPS15, ERBB4, EREG, ERP44, ESCO2, ESRRG, ETNK1, ETS1, ETS2, ETV1, ETV6, EXOC5, EXOC8, EXTL2, EXTL3, EYA4, F2RL1, FADS6, FAF2, FAIM, FAM13A, FAT2, FAT3, FBN1, FBXL3, FBXO21, FBXO9, FBXW11, FBXW7, FGD4, FGD5, FGF12, FGF7, FGF9, FGFR3, FIGN, FIP1L1, FKBP5, FLRT2, FLRT3, FMNL3, FMR1, FNIP1, FOSL2, FOXG1, FOXJ2, FOXK2, FOXN3, FOXO1, FOXO3, FOXP1, FOXP2, FRMPD4, FRS2, FSD1, FUT9, FXR1, FYCO1, FZD5, FZD6, FZD7, FZD8, GAB1, GAB2, GABBR1, GABRB2, GABRB3, GANAB, GAPVD1, GAS7, GATAD2B, GCC2, GCNT2, GDF11, GDF5, GDNF, GEMIN8, GFPT1, GGCX, GIT1, GIT2, GJA1, GJA5, GJC1, GK, GLCE, GLG1, GLS, GMEB1, GMFB, GNA12, GNG13, GNPDA2, GOLGA1, GOLGA3, GOPC, GOSR1, GPATCH8, GPC3, GPCPD1, GPD2, GPHRA, GPHRB, GPR12, GPR26, GPR6, GPRC5A, GPX8, GRB10, GRHL1, GRHL2, GRIA2, GRIK3, GRIN3A, GRIPAP1, GRM2, GRSF1, GSK3B, GTF2H1, GTF3C2, GUCY1B1, GXYLT1, H3-3A, H3-3B, HAO1, HAPLN1, HAS3, HAT1, HBEGF, HBP1, HBS1L, HDAC4, HDC, HDLBP, HECA, HECTD1, HECW2, HEG1, HERC3, HHIP, HIC1, HIC2, HIF1A, HIF1AN, HIP1R, HIPK1, HIPK2, HIVEP2, HLF, HLTF, HMCN1, HMGA2, HMGCS1, HMGN5, HNRNPA3, HNRNPDL, HNRNPH3, HNRNPU, HNRNPUL2, HOXA1, HOXA3, HOXA7, HOXB2, HOXB3, HOXB5, HOXD8, HPCAL4, HPRT1, HR, HS2ST1, HS3ST2, HS3ST3B1, HS3ST5, HSD11B1, HSPA12A, HSPA5, HSPG2, HYCC1, HYOU1, ICMT, IER3IP1, IFRD1, IGDCC3, IGF1, IGF1R, IGF2BP1, IGF2BP3, IKBKB, IKZF2, IKZF4, IL18BP, IL18RAP, IL21R, IL6R, IL6ST, IMPG2, ING3, INHBB, INO80D, INSM1, IP6K1, IPMK, IPO5, IPO7, IQSEC1, IRF1, IRF2BP1, IRF2BP2, IRF2BPL, IRF9, IRX5, ISL1, ITGA3, ITGA4, ITGAV, ITGB8, ITK, JAG1, JAK1, JARID2, JMJD1C, JMY, JPH3, KAT7, KCNA4, KCNA6, KCNA7, KCNE3, KCNH8, KCNJ10, KCNJ12, KCNJ3, KCNK1, KCNMA1, KCNN3, KCNQ3, KCTD11, KCTD12, KCTD21, KCTD6, KDM2A, KDM3B, KDM5C, KDM7A, KGD4, KHDRBS2, KIF13A, KIF1B, KIF1C, KIF21B, KIF3B, KIF5A, KIT, KITLG, KL, KLF10, KLF11, KLF12, KLF4, KLHL6, KLHL9, KMT2A, KMT5A, KMT5B, KPNA1, KPNA4, KPNB1, KRIT1, KRR1, KRT2, KRT83, KSR2, L3MBTL3, LAMC1, LARP4, LCOR, LDB2, LDLR, LDLRAD4, LEMD3, LEPROT, LHX1, LHX8, LIMS1, LIN54, LIN7C, LMAN2, LMLN, LMO3, LMX1A, LPGAT1, LPP, LRP12, LRP1B, LRP3, LRP4, LRP8, LRRFIP1, LUC7L3, LY75, LYSMD3, M6PR, MAB21L1, MAF, MAFB, MAFF, MAFG, MAGI2, MAGI3, MAL, MAML1, MAML3, MAN1A2, MAP1LC3A, MAP2K4, MAP3K11, MAP3K12, MAP3K13, MAP3K2, MAP3K20, MAP3K3, MAP3K9, MAP4, MAP4K3, MAP9, MAPK1, MAPK3, MAPKAP1, MAPRE1, MAPRE3, MARCKS, MARK1, MARK4, MARVELD2, MASTL, MAT2B, MATN2, MBD2, MBIP, MBNL1, MBNL3, MBP, MC2R, MCF2L, MCFD2, MCL1, MCTP2, MCTS1, MDM4, MECP2, MED12L, MED13L, MED14, MED15, MED17, MED28, MEF2D, MEIS1, MEIS2, MEOX2, METAP2, MEX3D, MFSD6, MGAT3, MGAT4B, MGLL, MIA3, MIB1, MID1, MID1IP1, MIDEAS, MIER3, MINDY2, MINDY3, MINK1, MITF, MKNK2, MLEC, MLLT1, MLLT10, MLLT6, MMGT1, MMP16, MMP24, MMS22L, MN1, MOB1B, MPHOSPH9, MR1, MRPL22, MRPL30, MRPS25, MRTFA, MRTFB, MSH6, MSMO1, MSRB3, MTCP1, MTDH, MTF1, MTMR2, MTMR3, MTOR, MTSS2, MTX3, MYB, MYBL1, MYCBP2, MYCN, MYEF2, MYF5, MYH9, MYLK2, MYO10, MYO1C, MYO1D, MYO5A, MYRF, MYT1L, MZT1, NAA15, NAA50, NAALADL2, NAB1, NAB2, NADK2, NANOS1, NAP1L1, NAP1L5, NBL1, NCALD, NCAN, NCEH1, NCKAP5, NCOA1, NCOA2, NCOA3, NCOA6, NCOR1, NCS1, NCSTN, NDC1, NDFIP2, NDRG2, NDST1, NDUFB4, NECTIN1, NECTIN2, NEDD1, NEDD4L, NEK9, NET1, NETO1, NEXMIF, NFAT5, NFATC3, NFATC4, NFE2L1, NFYA, NFYC, NGB, NIBAN2, NINL, NIPBL, NKIRAS2, NKRF, NKTR, NKX2-3, NKX3-1, NLK, NNAT, NOG, NONO, NOVA1, NPAS2, NPAS3, NPAS4, NPAT, NPEPL1, NR1D2, NR1I2, NR2C1, NR2C2, NR2F2, NR3C1, NR4A2, NRCAM, NREP, NRG1, NRG3, NRIP1, NRIP3, NRP1, NRP2, NSD3, NSF, NSG1, NSG2, NSRP1, NTNG1, NTRK3, NUDT2, NUP153, NUP188, NUP210, NXF1, NXN, NXPH3, OLA1, OLFM1, OLFM4, OLFML2A, ONECUT2, OSBPL6, OSGIN2, OSR1, OSTM1, OTUD4, OTUD7B, OTX1, OTX2, P2RY2, PACSIN1, PAFAH1B2, PAG1, PAIP1, PAIP2, PAK2, PAK4, PALS1, PAN3, PANK3, PAPOLA, PAPPA, PAPSS2, PARD6B, PARP3, PARVA, PAX3, PAX6, PAX7, PAXBP1, PBRM1, PBX1, PBX3, PCBP1, PCBP2, PCDH11X, PCDH11Y, PCDH17, PCDH19, PCDH7, PCDH8, PCGF3, PCGF5, PCYOX1, PCYT1B, PDE10A, PDE4A, PDE4D, PDE7A, PDE7B, PDGFRA, PDK3, PDLIM5, PDPN, PDS5B, PDSS2, PEA15, PEAK1, PELI2, PFKP, PFN2, PGM2, PGRMC2, PHAF1, PHC3, PHF20, PHF3, PHIP, PHTF2, PI15, PI4KA, PI4KB, PIK3C2A, PIK3CD, PIK3R1, PIK3R3, PIM1, PIP4K2B, PITPNM2, PITPNM3, PKD2, PKN2, PKNOX1, PLAAT3, PLAGL2, PLCL2, PLEKHA1, PLEKHA3, PLPP3, PLPPR1, PLSCR4, PLXNA2, PLXNC1, PLXND1, PM20D2, PMEPA1, PMP22, PNPLA6, PNRC1, PODXL, POGK, POM121, POM121C, POPDC1, POSTN, POU2F1, POU3F1, POU4F1, PPARG, PPARGC1A, PPARGC1B, PPEF2, PPFIA2, PPFIA3, PPFIBP1, PPHLN1, PPM1A, PPM1E, PPM1L, PPP1CB, PPP1R15B, PPP1R2, PPP1R9A, PPP2CA, PPP2CB, PPP2R2A, PPP2R5E, PPP3CA, PPP6C, PRDM10, PRDM13, PRDM16, PRDM8, PREX1, PRKAA1, PRKCA, PRKD1, PRKD3, PRNP, PROK1, PRP4K, PRPF40A, PRRG4, PRRT2, PRUNE2, PSAP, PSD, PSEN1, PSIP1, PSMA2, PSMA5, PTBP2, PTCH1, PTEN, PTGES3, PTP4A1, PTPN1, PTPN12, PTPN14, PTPN3, PTPN4, PTPRB, PTPRD, PTPRE, PTPRG, PTPRT, PUM1, PURA, PXN, QKI, QTMAN, RAB11A, RAB11B, RAB11FIP4, RAB11FIP5, RAB15, RAB22A, RAB27B, RAB2A, RAB3GAP2, RAB5B, RAB6B, RAB8B, RABGAP1, RACGAP1, RAD23B, RAI2, RALGAPA1, RALGAPA2, RANBP10, RANBP2, RANBP3, RANGRF, RAP1A, RAP1B, RAP2C, RAPGEF1, RAPGEF5, RAPGEFL1, RARB, RASAL2, RASGEF1B, RASGRF1, RASSF2, RASSF3, RB1, RB1CC1, RBBP4, RBBP6, RBFOX2, RBM23, RBM24, RBM25, RBM4, RBMS1, RBPMS, RBSN, RC3H1, REEP5, REPS2, RERE, RERG, REST, REV1, REV3L, RFFL, RFT1, RFX7, RGMA, RGMB, RHEB, RHOA, RHOBTB3, RHOC, RHOQ, RHOT1, RIC8B, RICTOR, RIMBP2, RIMS1, RIOX2, RIT1, RLIM, RND1, RNF103-CHMP3, RNF11, RNF125, RNF128, RNF138, RNF180, RNF7, RNH1, RO60, ROBO1, ROBO2, RORA, RPL13A, RPP14, RPS6KA2, RPS6KA3, RPS6KA4, RPS6KA5, RRAGD, RRAS2, RSF1, RSPO1, RTF1, RTKN, RTN1, RUNX1T1, RUNX3, RXRA, RYBP, RYR2, S1PR1, SACS, SALL1, SALL3, SAMD4A, SAMD8, SAP30L, SAR1A, SAT1, SATB2, SBSPON, SCHIP1, SCN1A, SCN2A, SCN3A, SCNM1, SCRT1, SDC4, SDHB, SEC16A, SEC24C, SEC62, SELENOT, SEMA3A, SEMA3E, SEMA3F, SEMA6A, SENP5, SERBP1, SERINC3, SERP1, SERPINE1, SESN2, SET, SETD1A, SETD2, SFXN1, SGCD, SGCE, SGIP1, SGK3, SH2D1A, SH3KBP1, SH3PXD2A, SHB, SHC3, SHC4, SIAH1, SIK1, SIKE1, SIPA1L2, SIRPA, SIRT1, SIRT7, SIVA1, SIX4, SLC10A4, SLC12A2, SLC12A5, SLC13A2, SLC14A2, SLC16A12, SLC16A6, SLC16A9, SLC17A7, SLC18A2, SLC19A3, SLC1A2, SLC22A23, SLC22A3, SLC23A2, SLC24A2, SLC24A3, SLC25A12, SLC25A15, SLC25A23, SLC25A27, SLC26A3, SLC26A7, SLC28A3, SLC2A1, SLC2A13, SLC2A4, SLC30A3, SLC30A4, SLC30A6, SLC30A7, SLC31A1, SLC35E1, SLC35F1, SLC36A1, SLC44A1, SLC4A4, SLC4A7, SLC4A8, SLC5A1, SLC5A3, SLC6A3, SLC6A6, SLC71A1, SLC71A2, SLC7A1, SLC7A11, SLC9A8, SLCO4C1, SLIT1, SLMAP, SLTM, SMAD2, SMAD3, SMAD4, SMAD5, SMARCA2, SMARCA4, SMARCA5, SMARCAD1, SMARCC1, SMARCC2, SMARCD1, SMARCD2, SMCHD1, SMOC1, SMURF1, SNAI1, SNAP29, SNAPIN, SNN, SNPH, SNRK, SNRPD1, SNX16, SNX18, SNX30, SNX6, SOBP, SOCS1, SOCS4, SOCS5, SOCS6, SORBS1, SORCS1, SORCS3, SORT1, SOS1, SOS2, SOX12, SOX21, SOX4, SOX5, SOX6, SP1, SP2, SP3, SP4, SP5, SP8, SPAG9, SPAST, SPCS2, SPCS3, SPEN, SPIN1, SPOCK1, SPOCK2, SPPL3, SPRED2, SPRY1, SPRY3, SPRY4, SPRYD4, SPSB1, SPTLC2, SPTY2D1, SREBF1, SRF, SRGAP1, SRGAP3, SRSF1, SRSF2, SRSF3, SRSF7, SSH1, SSH2, SSPN, SSR1, SSR3, ST6GAL1, ST6GAL2, ST6GALNAC3, ST6GALNAC4, ST6GALNAC6, ST8SIA2, ST8SIA3, ST8SIA4, STAG1, STAG2, STAMBP, STARD13, STAU1, STC1, STK10, STK11, STK17B, STK38, STK38L, STK4, STRN, STRN3, STX11, STX1B, STX6, STX7, STXBP5L, SUB1, SULF1, SUN1, SUPT20H, SURF4, SUZ12, SV2A, SYN1, SYNC, SYNCRIP, SYNJ1, SYNM, SYT14, SYT2, SYT6, SYT7, TAB2, TAB3, TADA2B, TADA3, TAF2, TAF4, TAF4B, TAF9B, TAOK1, TAOK2, TAPBPL, TARDBP, TBC1D8, TBL1X, TBL1XR1, TBX2, TCF12, TCF15, TCF21, TCF4, TCF7L1, TEAD1, TENM1, TENM2, TEX261, TFAP2B, TGFA, TGFB2, TGFBR2, TGIF2, THBS1, TIAM1, TIGD5, TIMM10, TIMM9, TIMP2, TLE4, TLK2, TLL2, TMED5, TMED7, TMEM106B, TMEM108, TMEM120B, TMEM123, TMEM135, TMEM245, TMEM38B, TMEM50B, TMEM54, TMEM9B, TMF1, TMOD1, TMX3, TNF, TNFAIP3, TNFAIP8L2-SCNM1, TNFSF12-TNFSF13, TNFSF13, TNKS, TNKS2, TNPO1, TNRC6A, TNRC6B, TNRC6C, TNS1, TOB1, TOB2, TOM1L2, TOR1A, TOX2, TOX3, TP53INP1, TPPP, TRAPPC6B, TRAPPC8, TRHDE, TRIB2, TRIM3, TRIM33, TRIM36, TRIM39, TRIOBP, TRIP10, TRMT13, TRPC1, TRPC4AP, TRPM7, TRPS1, TSC1, TSC22D1, TSC22D2, TSHZ2, TSPAN2, TSPAN6, TSPOAP1, TST, TSTD2, TTC39A, TTK, TTPA, TTYH3, TUBG1, TUSC2, TUT4, TWF1, TXLNG, TXNIP, TXNL1, TYRO3, U2SURP, UBAP2L, UBE2A, UBE2D1, UBE2E3, UBE2G1, UBE2H, UBE2Z, UBE3C, UBE4A, UBN1, UBQLN2, UBQLN4, UBR1, UCHL5, UCP3, UGDH, UHMK1, ULK1, UNC13A, UNC5C, UNG, USP13, USP27X, USP31, USP32, USP33, USP34, USP37, USP46, USP6, USP8, USP9X, USP9Y, UST, UXS1, VAMP2, VANGL1, VANGL2, VAPA, VASH2, VAV2, VCL, VCPIP1, VEGFA, VGLL2, VGLL3, VGLL4, VIRMA, VMP1, VPS26A, VPS41, VPS54, VSX2, VTI1A, WAPL, WASF3, WASL, WBP11, WDFY1, WDR44, WIPF3, WIPI2, WNK3, WNT10A, WNT11, WNT5A, WNT7B, WWP1, XIAP, XPO4, XPR1, XRN1, YAF2, YTHDF2, YWHAG, YWHAQ, YWHAZ, ZBTB18, ZBTB34, ZBTB35, ZBTB37, ZBTB38, ZBTB4, ZBTB42, ZBTB43, ZBTB44, ZBTB46, ZBTB47, ZBTB5, ZBTB7A, ZBTB8A, ZC3H6, ZC3H7B, ZC3HAV1, ZCCHC14, ZCCHC2, ZCCHC8, ZDHHC2, ZDHHC21, ZEB2, ZFAND5, ZFC3H1, ZFHX4, ZFP2, ZFP3, ZFP36, ZFP91, ZFPL1, ZFPM2, ZFX, ZFYVE1, ZFYVE16, ZFYVE26, ZFYVE27, ZHX3, ZIC1, ZMYM2, ZNF146, ZNF148, ZNF197, ZNF236, ZNF239, ZNF24, ZNF275, ZNF282, ZNF329, ZNF346, ZNF354A, ZNF362, ZNF395, ZNF419, ZNF440, ZNF451, ZNF469, ZNF490, ZNF503, ZNF507, ZNF512B, ZNF513, ZNF516, ZNF544, ZNF547, ZNF579, ZNF614, ZNF618, ZNF629, ZNF644, ZNF652, ZNF654, ZNF664, ZNF710, ZNF740, ZNF770, ZNF776, ZNF777, ZNF800, ZNF814, ZNHIT6, ZXDC
Column: bjc2013655x13.xls-DownGene2GO-Gene_Symbol
Caption: Click here for additional data file

Genes (345): ABAT, ABCA1, ABCC9, ABI2, ACACA, ACE2, ACVR1C, ACVR2A, ACVR2B, ADCY2, ADCY9, ADIPOR2, AGPS, AHCYL1, AKT2, ALCAM, AMFR, AP1S2, APAF1, APC, APPL1, ARHGDIA, ARHGEF1, ARHGEF7, ASH1L, ATP2A2, ATP6V0A2, ATP6V1C2, B3GALNT1, B3GNT5, BCAT1, BCL2, BHLHE41, CAB39, CACNA1C, CACNB2, CADM1, CASK, CBL, CCNA2, CCNE2, CDC14B, CDC27, CDK2, CDK5R1, CDKN1B, CFL2, CHMP5, CHST2, CHSY1, CKAP4, CLOCK, CNOT4, CNOT6L, CNTFR, CREB1, CREB5, CREBBP, CRKL, CSNK1G3, CTBP2, CUL5, CYP1B1, CYP26B1, DCC, DCP2, DDIT4, DDX3X, DDX3Y, DGKA, DNAJB12, DNAJC3, DNAJC5, DNMT3A, DNMT3B, DOT1L, DUSP1, DUSP7, E2F3, EDEM3, EFNA1, EFNB2, EGLN1, EIF2B5, EIF2S1, EIF5B, ELK1, ELK4, ELOC, ENTPD1, EP300, EPS15, ERBB4, ETS1, ETS2, FBXW11, FBXW7, FGD1, FGF12, FGF18, FN1, FRS2, FYN, FZD4, G6PC1, GAB1, GABBR2, GAL3ST1, GALNT2, GDF6, GIT2, GLG1, GLI3, GM2A, GNAI3, GNPDA1, GOSR2, GTF2E1, GUCY1A1, HCCS, HNF1B, HNRNPU, HS2ST1, HS3ST1, HS3ST3A1, HSPA9, HYOU1, IDE, IDS, IFNAR1, IGF2R, IKBKB, IMMP2L, INPP4A, IPMK, IRS1, IRS2, ITGAV, JAG2, JUN, KDR, KRAS, LAMC1, LFNG, LIMK1, LMAN1, LMO7, LPAR1, LRP1, LYPLA1, LYPLA2, MAFA, MAP3K1, MAP3K13, MAP3K5, MAP4K3, MAP4K4, MAPK7, MAPK9, MARCKS, MASP1, MBOAT2, MBTPS2, MGAT2, MGAT3, MOCS1, MSN, MTR, MYLK, NCAM1, NCOR2, NDST1, NECTIN1, NECTIN4, NEDD4L, NEGR1, NEO1, NF1, NFASC, NFYA, NGEF, NKD1, NLGN4X, NME1, NOG, NOTCH1, NPC1, NR3C1, NR5A2, NRG1, NTF3, NTRK2, NUMB, NUP153, OSMR, PAK5, PAK6, PALS1, PAPOLG, PARD6B, PDE5A, PDE7B, PDPK1, PDXP, PFN2, PGM2L1, PI4KB, PIKFYVE, PIM2, PIN1, PIP4K2A, PIP4K2B, PISD, PLCG1, PLPP3, PLXNA2, PMAIP1, PPM1B, PPP1CB, PPP1CC, PPP1R12B, PPP2CA, PPP2R2C, PPP2R5C, PPP2R5E, PRKAB1, PRKAB2, PRKACB, PRKAR1A, PRKAR2B, PRKCA, PSPH, PTCH1, PTEN, PTGER2, PTPN11, RAB11FIP2, RAB23, RAB3B, RAB5A, RAB7A, RABEP1, RAC1, RAP1B, RAPGEF1, RAPGEF2, RBSN, RBX1, RDH10, RELN, RHOA, RIPK2, RNF5, ROBO2, ROCK2, RORA, RPS6KA2, RPS6KA3, RPS6KB1, RUNX1, RUNX1T1, SAR1B, SCD, SDC2, SEC23A, SEC24A, SEC61A2, SEMA3F, SEMA6D, SESN1, SETD7, SH3GL1, SHC1, SIKE1, SIN3A, SLC1A1, SLC1A2, SLC38A2, SLC4A4, SLK, SMAD2, SMAD5, SMC1A, SMURF1, SMURF2, SNAP25, SORT1, SOS1, SP1, SPRED1, SRF, SRGAP1, SRP72, SRSF1, SRSF2, SSH2, SSR1, SSR3, ST3GAL2, ST6GALNAC5, STX16, STX1A, SYNJ1, SYVN1, TAF12, TAF4, TAOK1, TAOK3, TBK1, TBL1XR1, TBP, TCERG1, TEC, THRB, TJP1, TLN1, TLN2, TNFRSF11B, TP73, TRA2B, TUBB, TUBB3, UBA6, UBE2B, UBE2D1, UBE2I, UBE2J1, UBE2R2, UBE2W, UBQLN1, UGCG, ULK2, VAPA, VCAN, VEGFA, VTI1A, WASF1, WASF3, WNT1, XIAP, YOD1, YWHAB, YWHAG, YWHAQ, ZMAT3
Column: bjc2013655x14.xls-UpGene2Path-Gene_Symbol
Caption: Click here for additional data file

Genes (612): ABCA1, ABCC1, ABCD2, ABCG4, ACACA, ACADSB, ACE, ACIN1, ACKR3, ACSL4, ACTC1, ACTN4, ACVR1B, ACVR1C, ACVR2A, ACVR2B, ADAM17, ADCY1, ADCY9, AGAP1, AGPAT4, AHCYL2, ALCAM, ALG10B, ALG9, ALS2, AMD1, AP1G1, AP1S3, AP2A2, AP3B1, APAF1, APBB1, APLNR, APPL1, AR, ARAF, ARAP2, ARHGAP35, ARHGAP5, ARHGEF11, ARHGEF12, ARHGEF6, ARRB2, ATG4B, ATG4D, ATG7, ATP1A1, ATP1B1, ATP2A2, ATP2B2, ATP2B4, ATP6V1B2, ATP6V1C2, ATXN3, B3GALNT1, BACE1, BAG1, BCAT1, BCL2, BCR, BDNF, BECN1, BET1, BHLHE40, BHLHE41, BMP2, BMPR2, BRCA1, C1GALT1, CACNA1B, CACNB2, CACNG2, CACNG7, CADM3, CALM1, CALM2, CAMK2A, CASK, CAV1, CAV2, CBL, CCDC6, CCNA2, CCND1, CCNG2, CD274, CD276, CD2AP, CDC14A, CDC25A, CDC34, CDH2, CDK4, CDK5, CDK6, CDK7, CDKN1A, CDKN1B, CDKN1C, CDS1, CHMP3, CHRM2, CHRNA5, CHST11, CLDN10, CLDN11, CLTC, CMPK1, CNOT2, CNOT6L, CNTNAP2, COL4A4, COL5A3, COL6A6, COX7A2L, COXFA4L2, CPEB1, CREB1, CREB5, CRK, CRKL, CRLS1, CRY2, CSGALNACT1, CSGALNACT2, CSNK1D, CSNK1G1, CTBP1, CTSA, CUL2, CUL4A, CUL4B, CXADR, CXCL14, CXCR5, CYP26B1, CYP2U1, DCC, DDIT4, DDX3X, DDX3Y, DDX5, DERL2, DGKE, DGKG, DIAPH1, DIAPH2, DKK2, DMD, DNAJA2, DNAJB1, DNAJC3, DNAL1, DNM1, DNMT1, DPYSL2, DRD1, DTX4, DUSP2, DUSP9, DYNC1LI2, DYNLL2, E2F3, E2F5, EDNRB, EFNA5, EGLN3, EHD4, EIF1AX, EIF2S3, EIF5B, ELK4, ELOC, ENDOD1, ENTPD1, EP300, EPAS1, EPB41L1, EPHA3, EPHA4, EPHA5, EPHA7, EPHB4, EPN2, EPS15, ERBB4, EREG, ETNK1, ETS1, ETS2, ETV6, EXTL2, EXTL3, F2RL1, FBXL3, FBXW11, FBXW7, FGF12, FGF7, FGF9, FGFR3, FOXO1, FOXO3, FRS2, FUT9, FZD5, FZD6, FZD7, FZD8, GAB1, GAB2, GABBR1, GABRB2, GABRB3, GANAB, GCNT2, GDF5, GEMIN8, GFPT1, GIT1, GIT2, GJA1, GK, GLCE, GLG1, GLS, GNA12, GNG13, GNPDA2, GOSR1, GPD2, GRIA2, GRIK3, GRIN3A, GRM2, GSK3B, GTF2H1, GUCY1B1, H3-3A, H3-3B, HAO1, HBEGF, HDC, HERC3, HHIP, HIF1A, HMGCS1, HNRNPA3, HNRNPU, HPRT1, HS2ST1, HS3ST2, HS3ST3B1, HS3ST5, HS6ST2, HSD11B1, HSPA5, HSPG2, HYOU1, IGF1, IGF1R, IKBKB, IL18RAP, IL21R, IL6R, IL6ST, INHBB, IPMK, IQSEC1, IRF1, IRF9, ITGA3, ITGA4, ITGAV, ITGB8, ITK, JAG1, JAK1, KCNE3, KCNJ10, KCNMA1, KIT, KITLG, KLHL9, KMT5A, KMT5B, KPNB1, LAMC1, LDLR, LMAN2, LPGAT1, M6PR, MAGI2, MAGI3, MAML1, MAML3, MAN1A2, MAP2K4, MAP3K11, MAP3K12, MAP3K13, MAP3K2, MAP3K20, MAP3K3, MAP4K3, MAPK1, MAPK3, MARCKS, MAT2B, MC2R, MDM4, MGAT3, MGAT4B, MGLL, MID1, MITF, MKNK2, MSH6, MSMO1, MTMR2, MTOR, MYH9, MYLK2, MYO10, NCSTN, NDC1, NDST1, NDUFB4, NECTIN1, NECTIN2, NEDD4L, NFAT5, NFATC3, NFATC4, NFYA, NFYC, NKX3-1, NLK, NOG, NPAS2, NR3C1, NRCAM, NRG1, NRG3, NRP1, NSD3, NSF, NTNG1, NTRK3, NUDT2, NUP153, NUP188, NUP210, NXF1, P2RY2, PAFAH1B2, PAIP1, PAK2, PAK4, PALS1, PANK3, PAPOLA, PAPSS2, PARD6B, PARP3, PARVA, PAX6, PCBP1, PCYT1B, PDE10A, PDE4A, PDE4D, PDE7A, PDE7B, PDGFRA, PDSS2, PFKP, PFN2, PGM2, PI4KA, PI4KB, PIK3C2A, PIK3CD, PIK3R1, PIK3R3, PIM1, PIP4K2B, PIP4K2C, PLPP3, PLXNA2, PLXNC1, POM121, POM121C, PPARG, PPARGC1A, PPM1A, PPP1CB, PPP2CA, PPP2CB, PPP2R2A, PPP2R5E, PPP3CA, PREX1, PRKAA1, PRKCA, PRNP, PRPF40A, PRUNE1, PSAP, PSD, PSEN1, PSMA2, PSMA5, PTCH1, PTEN, PTPN1, PTPRB, PXN, RAB11A, RAB11B, RAB11FIP4, RAB11FIP5, RAB22A, RAB27B, RAB5B, RAD23B, RANBP2, RAP1A, RAP1B, RAPGEF1, RARB, RASGRF1, RB1, RBM25, RBSN, RELT, REST, REV3L, RFT1, RHEB, RHOA, RHOQ, RICTOR, RND1, RNF125, RNF7, RO60, ROBO1, ROBO2, RORA, RPL13A, RPP14, RPS6KA2, RPS6KA3, RPS6KA4, RPS6KA5, RRAS2, RUNX1T1, RXRA, RYR2, S1PR1, SAR1A, SAT1, SDC4, SDHB, SEC24C, SEC62, SEMA3A, SEMA3E, SEMA3F, SEMA6A, SERPINE1, SESN2, SETD1A, SETD2, SGCD, SH2D1A, SH3KBP1, SHC3, SHC4, SIAH1, SIKE1, SLC12A2, SLC18A2, SLC1A2, SLC26A3, SLC26A7, SLC2A1, SLC2A4, SLC36A1, SLC4A4, SLC5A1, SLC6A3, SLIT1, SMAD2, SMAD3, SMAD4, SMAD5, SMURF1, SNAI1, SNAP29, SNRPD1, SOCS1, SOCS4, SOCS5, SORBS1, SORT1, SOS1, SOS2, SP1, SPCS2, SPCS3, SPRED2, SPRY1, SPRY3, SPRY4, SPTLC2, SREBF1, SRF, SRGAP1, SRGAP3, SRSF1, SRSF2, SRSF3, SRSF7, SSH1, SSH2, SSR1, SSR3, ST6GAL1, ST6GALNAC3, ST6GALNAC4, ST6GALNAC6, STAG1, STAG2, STAMBP, STK11, STK4, STX11, STX1B, STX6, STX7, SV2A, SYNJ1, TAB2, TAB3, TAF2, TAF4, TAF4B, TAF9B, TAOK1, TAOK2, TBL1X, TBL1XR1, TCF7L1, TGFA, TGFB2, TGFBR2, THBS1, TIAM1, TJAP1, TNF, TNFAIP3, TNFSF13, TRIP10, TRPC1, TSC1, TST, TTK, U2SURP, UBE2A, UBE2D1, UBE2E3, UBE2G1, UBE2H, UBE2J1, UBE2Q1, UBE2Z, UBE3C, UBE4A, UBQLN2, UBQLN4, UGDH, ULK1, UNC5C, UNG, USP8, UST, UXS1, VAMP2, VANGL1, VANGL2, VAPA, VAV2, VCL, VEGFA, VTI1A, WASF3, WASL, WBP11, WNT10A, WNT11, WNT5A, WNT7B, WWP1, XIAP, XRN1, YWHAG, YWHAQ, YWHAZ, ZFYVE16
Column: bjc2013655x14.xls-DownGene2Path-Gene_Symbol
Caption: Click here for additional data file

Paper: PMC3859942
